Paper: PMC9206428
Gene lists read by software from the paper's tables and supplementary files (Rummagene). Names were converted to human gene symbols, whatever the organism studied; row order is not kept.

Column: v1.xml-Table_1-Symmetry_Typec
Genes (13): ACKR2 C2 C3 C4A C5 C6 C7 CENPX DIO2 FUT1 MAB21L3 PLAC8 TBXT
